Paper: PMC4578968
Source: Rummagene, which extracts columns of genes from supplementary tables. Genes are given as human symbols even where the study used another organism, and not in the table's order.

Column: v1.xml-Table_1-TLR
Genes (5): TLR9, TLR5, TLR10, TLR3, TLR4
